Paper: PMC6647873
Source: Rummagene, which extracts columns of genes from supplementary tables. Genes are given as human symbols even where the study used another organism, and not in the table's order.

Column: fphys-10-00884.nxml--Human_receptor
Caption: of bitter taste which is attributed to single nucleotide polymorphisms (SNPs) in TAS2R genes (**Table 2**)  Taste receptor expressed on ASMs (order of level of expression) and their genetic variantsTAS2R10TAS2R14TAS2R31TAS2R5TAS2R4TAS2R19TAS2R3TAS2R20TAS2R45TAS2R50TAS2R30TAS2R9TAS2R13TAS2R42TAS2R46TAS2R1TAS2R8
Genes (6): TAS2R14, TAS2R4, TAS2R16, TAS2R31, TAS2R38, TAS2R10

Column: fphys-10-00884.nxml--Genes
Genes (17): TAS2R8, TAS2R4, TAS2R42, TAS2R20, TAS2R45, TAS2R9, TAS2R19, TAS2R50, TAS2R46, TAS2R13, TAS2R30, TAS2R1, TAS2R14, TAS2R10, TAS2R31, TAS2R3, TAS2R5
